Paper: PMC8087484
Source: Rummagene, which extracts columns of genes from supplementary tables. Genes are given as human symbols even where the study used another organism, and not in the table's order.

Column: ECAM2021-9921534.nxml--Gene_symbol
Caption: which were then sorted by the number of algorithms to which they were attributed. **Table 1**  Basic information of hub genes based on 12 topological algorithmsAKT1IL6MAPK1TNFTP53VEGFACASP3ALBMAPK8JUNCATCYCSMMP10THACVRL1AGTALOX5AVPBAXBIRC5CASP9CCNA2CCNB1COX4I1CRPCXCL10EGFRFOSL1FOSL2GRIN2BHIF1AHSPB1ICAM1IL13IL4LTAMYCNOS3PTGESPTGS2SCN9ASELETHBDTRPV1VDR
Genes (45): ACVRL1 AGT AKT1 ALB ALOX5 AVP BAX BIRC5 CASP3 CASP9 CAT CCNA2 CCNB1 COX4I1 CRP CXCL10 CYCS EGFR FOSL1 FOSL2 GRIN2B HIF1A HSPB1 ICAM1 IL13 IL4 IL6 JUN LTA MAPK1 MAPK8 MMP10 MYC NOS3 PTGES PTGS2 SCN9A SELE TH THBD TNF TP53 TRPV1 VDR VEGFA
